Paper: PMC3334773
Gene lists read by software from the paper's tables and supplementary files (Rummagene). Names were converted to human gene symbols, whatever the organism studied; row order is not kept.

Column: cc10467.nxml--Unnamed_0
Caption: The presence of mutant allele A (21/34) with respect to -2**5**  Relationship between polymorphisms and cytokine/acute phase reactant studied in patients with non-appendicular secondary peritonitisCytokine/Acute phase reactantLeptinIL-6TNFCRPIL-10IL-13
Genes (5): IL13 IL6 TNF CRP IL10
